Gene lists read by software from the paper's tables and supplementary files (Rummagene). Names were converted to human gene symbols, whatever the organism studied; row order is not kept.

Genes (2172): A4GALT, AADACL2, AASS, ABCA10, ABCA3, ABCA6, ABCA8, ABCA9, ABCB1, ABCB5, ABCC6, ABCC9, ABHD11, ABHD17C, ABHD2, ABI3BP, ABL1, ABLIM2, ABO, ACACB, ACKR1, ACKR2, ACKR3, ACOT4, ACOT7, ACSF2, ACSS3, ACTA2, ACTG2, ACTL6A, ACVR1C, ACVRL1, ADAM12, ADAM23, ADAM33, ADAMDEC1, ADAMTS1, ADAMTS10, ADAMTS14, ADAMTS18, ADAMTS2, ADAMTS3, ADAMTS4, ADAMTS5, ADAMTS7, ADAMTS9, ADAMTSL1, ADAMTSL4, ADAP2, ADARB1, ADCY4, ADCYAP1R1, ADD2, ADGRA2, ADGRB1, ADGRB3, ADGRD1, ADGRF5, ADGRL3, ADGRL4, ADH1B, ADIPOQ, ADM, ADPRHL1, ADRA1A, ADRA2A, ADRB2, AEBP1, AFAP1L1, AFAP1L2, AFF2, AGPAT4, AGR2, AHCY, AHDC1, AK5, AKAP1, AKAP12, AKAP6, AKR1C3, ALDH1A1, ALDH1A2, ALDH1A3, ALG8, ALK, ALPL, ALX4, ALYREF, AMELX, AMOTL1, AMZ2, ANAPC11, ANGPT2, ANGPTL2, ANGPTL4, ANK2, ANKDD1A, ANKDD1B, ANKFN1, ANKRD22, ANKRD29, ANKRD33B, ANKS6, ANLN, ANO2, ANP32E, ANTKMT, ANTXR2, ANXA1, AOC3, AOX1, AP1M2, APBA1, APLNR, APOC2, APOD, APOLD1, APPBP2, AQP1, AQP7, ARAP3, ARHGAP10, ARHGAP11A, ARHGAP11B, ARHGAP20, ARHGAP23, ARHGAP24, ARHGAP28, ARHGAP31, ARHGAP42, ARHGAP6, ARHGEF15, ARHGEF16, ARHGEF17, ARHGEF25, ARHGEF40, ARID5A, ARL10, ARL4A, ARMC3, ARMCX4, ARMH4, ARRB1, ARRDC4, ASB13, ASF1B, ASPA, ASPM, ATAD2, ATAD5, ATF3, ATOH8, ATP1A2, ATP8B4, AURKA, AURKB, AVPR1A, AZIN1, B3GNT7, BACH2, BAHCC1, BARD1, BATF2, BATF3, BCL2L14, BCL6B, BCO2, BEAN1, BEND3, BEND6, BGN, BHLHE22, BHLHE41, BHMT2, BICC1, BICD1, BICRA, BIN1, BIRC5, BLM, BMP1, BMP2, BMPER, BNC2, BNIPL, BOC, BOLA2B, BORA, BPIFB1, BPNT1, BRCA2, BRIP1, BRIX1, BSN, BST1, BTBD19, BTC, BTD, BTNL9, BUB1, BUB1B, C11orf91, C11orf96, C13orf46, C17orf58, C1QTNF1, C1QTNF5, C1QTNF7, C1R, C2orf15, C5orf34, C5orf46, C7, C8orf44-SGK3, CACHD1, CACNA1C, CACNA1G, CACNA2D1, CACNA2D3, CACNB1, CACNB4, CACNG4, CACYBP, CADPS, CALB2, CALCRL, CALHM2, CALHM6, CAMK2A, CANT1, CAPN5, CARD6, CASTOR2, CATSPERQ, CAV1, CAV2, CAVIN1, CAVIN2, CAVIN3, CBLC, CBX2, CBX6, CBX7, CCDC102B, CCDC136, CCDC150, CCDC152, CCDC158, CCDC3, CCDC69, CCDC78, CCDC8, CCDC80, CCDC85A, CCDC89, CCL14, CCL3, CCM2L, CCN1, CCN3, CCN5, CCNA2, CCNB1, CCNB2, CCND2, CCNE1, CCNE2, CCNO, CCR6, CCT3, CCT5, CD14, CD163, CD1C, CD200, CD209, CD24, CD248, CD274, CD300LB, CD33, CD34, CD38, CD3D, CD93, CDC123, CDC20, CDC25A, CDC25C, CDC42EP2, CDC42EP5, CDC45, CDC6, CDCA2, CDCA3, CDCA4, CDCA5, CDCA7, CDCA8, CDH13, CDH23, CDH5, CDH6, CDK1, CDKN1A, CDKN1B, CDKN1C, CDKN3, CDON, CDT1, CECR2, CEL, CELF2, CELF6, CENPA, CENPE, CENPF, CENPH, CENPI, CENPK, CENPL, CENPM, CENPQ, CENPU, CENPX, CEP112, CEP126, CEP295NL, CEP55, CES1, CFAP119, CFAP206, CFAP418, CFAP43, CFAP45, CFB, CFD, CFH, CFI, CFP, CGNL1, CH25H, CHAC2, CHEK1, CHL1, CHML, CHN2, CHRDL1, CHRM3, CHRNG, CHST1, CHST3, CHST7, CHSY3, CIDEC, CILP2, CISH, CKAP2, CKAP2L, CKS1B, CKS2, CLDN1, CLDN11, CLDN3, CLDN5, CLDN7, CLEC10A, CLEC11A, CLEC14A, CLEC1A, CLEC3B, CLGN, CLIC2, CLIC5, CLIC6, CLIP2, CLIP3, CLSPN, CLTC, CLTCL1, CLU, CNKSR2, CNKSR3, CNN1, CNR1, CNRIP1, CNTN1, CNTN3, CNTNAP1, CNTNAP2, CNTNAP3B, COCH, COL13A1, COL14A1, COL15A1, COL16A1, COL17A1, COL18A1, COL1A1, COL1A2, COL21A1, COL25A1, COL3A1, COL4A1, COL4A2, COL5A1, COL5A3, COL6A1, COL6A2, COL6A3, COL6A6, COL9A3, COLEC12, COMMD3, COPZ2, CORO2B, COX7A1, COXFA4L2, CP, CPB1, CPED1, CPM, CPNE8, CPT1C, CPXM1, CPXM2, CPZ, CR1, CREB3L4, CREB5, CRIM1, CRISPLD1, CRISPLD2, CRMP1, CRYBG1, CRYBG3, CSF1, CSF2RB, CSPG4, CSRNP1, CSRNP3, CSRP1, CSTF2, CTNND2, CTSG, CTXN1, CUBN, CX3CL1, CXCL10, CXCL11, CXCL12, CXCL13, CXCL2, CXCL8, CXCL9, CYB561, CYGB, CYP1B1, CYP2A6, CYP2U1, CYP7B1, CYRIB, CYS1, CYYR1, DAAM2, DAB2, DAB2IP, DACT3, DCDC1, DCHS1, DCLK1, DCLK2, DCN, DCPH1, DCTPP1, DCUN1D3, DCXR, DDIAS, DDR2, DEK, DENND2A, DENND2B, DEPDC1, DEPDC1B, DEPP1, DGAT2, DGKG, DGKI, DHRS2, DHTKD1, DHX40, DIAPH3, DIPK2B, DISP2, DKK2, DKK3, DLC1, DLG2, DLG4, DLGAP5, DLL1, DLL4, DMD, DMGDH, DNA2, DNAAF11, DNAAF3, DNAAF4, DNAH14, DNAH5, DNAJA3, DNAJA4, DNAJC1, DNM1, DNMBP, DNMT3B, DNPH1, DOC2B, DOCK6, DPP3, DPP4, DPT, DPY19L2, DPYSL2, DPYSL3, DPYSL4, DRC11, DSC3, DSCC1, DSEL, DSP, DST, DTL, DTX1, DUSP1, DUSP16, DUSP4, DUSP7, DYNC1I1, DYNLT4, DYSF, DZIP1, E2F1, E2F2, E2F5, E2F7, E2F8, EBF1, EBF2, EBF3, EBP, ECHDC3, ECM1, ECSCR, ECT2, EDA, EDA2R, EDIL3, EDN2, EDNRB, EEF1AKMT4, EEPD1, EFEMP1, EFNA4, EFNB2, EGFL7, EGFLAM, EGFR, EGR1, EGR2, EGR3, EHD2, EHD3, EHHADH, EIF4EBP1, ELFN1, ELK3, ELN, EMCN, EME1, EMILIN1, EMILIN2, EML3, EMP1, ENDOD1, ENG, ENPEP, ENPP2, ENPP3, ENTREP1, EOGT, EPAS1, EPB41L2, EPCAM, EPDR1, EPHA2, EPHB1, EPN3, EPS8L1, ERBB3, ERCC6L, ERG, ERI2, ERICH2, ERP27, ESAM, ESCO2, ESPL1, ESRP1, ETNK2, ETS2, ETV4, EVC, EVC2, EVPL, EXO1, EXOC3L2, EZH2, F10, F12, F13A1, F7, F8, FAAH2, FABP4, FABP5, FADS3, FAM107A, FAM110A, FAM111B, FAM124B, FAM131B, FAM13A, FAM13C, FAM149A, FAM167A, FAM180A, FAM43A, FAM89A, FANCB, FANCD2, FANCI, FANK1, FASN, FAT4, FBLN1, FBLN2, FBLN5, FBXL6, FBXL7, FBXO16, FBXO17, FBXO45, FBXO5, FBXO6, FCER1A, FCGBP, FCGRT, FCN1, FCRL5, FDPS, FEN1, FEZ1, FGD3, FGD5, FGF10, FGF14, FGF2, FGF7, FGFR4, FHL1, FHL3, FHL5, FHOD3, FIBIN, FILIP1, FIRRM, FJX1, FLAD1, FLG, FLNA, FLNC, FLRT2, FLT1, FLT3, FLT4, FLVCR1, FMO1, FMO2, FMO3, FNDC4, FNDC5, FOLR2, FOS, FOSB, FOSL2, FOXM1, FOXP2, FOXS1, FRAT2, FREM1, FREM2, FRMPD3, FRZB, FSBP, FSTL1, FTSJ3, FXYD1, FXYD6, FXYD6-FXYD2, FZD4, FZD6, G0S2, GALE, GALNT12, GALNT15, GALNT16, GAPDH, GARRE1, GAS1, GAS6, GAS7, GASK1B, GBGT1, GBP1, GBP5, GDPD1, GEM, GFPT2, GFUS, GGH, GGT5, GGTA1, GHR, GIMAP1, GIMAP6, GIMAP8, GINS1, GINS2, GIPC2, GIPC3, GIPR, GJA4, GJC1, GK3, GLB1L2, GLDC, GLDN, GLI1, GLI2, GLIS1, GLIS2, GLT8D2, GNAI1, GNG11, GNG2, GOLGA6L9, GOLGA8M, GOLGA8T, GOLT1A, GPAT3, GPC6, GPD1, GPER1, GPIHBP1, GPNMB, GPR137C, GPR146, GPR162, GPR17, GPR171, GPR173, GPR176, GPR19, GPR4, GPRASP1, GPRC5B, GPRC5D, GPSM1, GPX3, GRAPL, GREB1L, GREM2, GRHL2, GRIA2, GRIA3, GRID1, GRIN2A, GRIN2C, GRK4, GRK5, GSDMB, GSDMC, GSDME, GSN, GSTM5, GSTT2B, GTF3C6, GTSE1, GUCA1B, GUCY1A1, GUCY1B1, GULP1, GXYLT2, GYG2, GYPC, GZMA, H1-5, H2AC11, H2AC12, H2AC13, H2AC14, H2AC15, H2AC16, H2AC17, H2AC25, H2AC4, H2AC7, H2AC8, H2AZ1, H2BC10, H2BC11, H2BC12, H2BC13, H2BC14, H2BC15, H2BC17, H2BC18, H2BC26, H2BC3, H2BC6, H2BC7, H2BC9, H3C10, H3C11, H3C12, H3C14, H3C15, H3C2, H3C4, H3C7, H3C8, H4C11, H4C12, H4C13, H4C14, H4C15, H4C4, H4C8, HABP4, HAGHL, HAS2, HAS3, HASPIN, HBA1, HBA2, HBB, HBEGF, HDAC9, HDGF, HEG1, HELLS, HES6, HEY2, HEYL, HGF, HGH1, HHIPL1, HIC1, HID1, HJURP, HLA-DQA2, HLX, HMCN1, HMCN2, HMGA1, HMGB2, HMGN5, HMMR, HMOX1, HOMER2, HOXA3, HOXA5, HOXB3, HOXC13, HOXD3, HOXD4, HOXD9, HPS3, HRH1, HRH2, HRNR, HS3ST2, HS6ST2, HSD17B1, HSD17B10, HSD17B14, HSD17B3, HSD17B7, HSPA12B, HSPA14, HSPA1B, HSPA6, HSPB2, HSPB7, HSPD1, HSPE1, HSPG2, HSPH1, HTR1F, HTRA1, HUNK, HYAL1, HYCC1, IARS2, ICOS, IDH2, IDI1, IDO1, IER2, IFFO1, IFFO2, IFI27, IGDCC4, IGF1, IGF2, IGFBP4, IGFBP6, IGFN1, IGLL5, IGSF10, IHO1, IL11RA, IL17RD, IL17REL, IL1R1, IL1R2, IL21R, IL32, IL33, IL3RA, IL6, ILF2, IMPA2, INAVA, INHBB, INKA2, INMT, INPP1, INS-IGF2, INTS2, INTS8, IPO4, IQANK1, IQCN, IQGAP3, IQSEC3, IRAG1, IRAK3, IRX2, ISG20, ISM1, ITGA1, ITGA5, ITGA7, ITGA8, ITGB3, ITIH5, ITM2A, ITPKB, ITPRIP, ITPRIPL1, JADE3, JAG1, JAKMIP3, JAM2, JAM3, JCAD, JDP2, JPH1, JPH2, JPT1, JPT2, JUN, JUNB, KALRN, KANK2, KANK3, KAZALD1, KCNA6, KCNB1, KCNC4, KCND1, KCNE4, KCNH1, KCNH8, KCNIP2, KCNIP3, KCNJ11, KCNJ2, KCNJ5, KCNJ6, KCNJ8, KCNK1, KCNK12, KCNK5, KCNMB1, KCNMB4, KCNN3, KCNT2, KCTD12, KDM6B, KDR, KIAA0408, KIAA0930, KIAA1549L, KIAA1614, KIAA1755, KIF11, KIF14, KIF15, KIF18A, KIF18B, KIF20A, KIF20B, KIF22, KIF23, KIF26A, KIF2C, KIF4A, KIFC1, KIFC3, KIRREL1, KIT, KITLG, KL, KLB, KLF11, KLF15, KLF2, KLF9, KLHDC9, KLHL13, KLHL29, KLHL3, KLKB1, KLRB1, KLRG2, KMO, KNL1, KNSTRN, KPNA2, KREMEN1, KRT14, KRT15, KRTCAP3, LAMA2, LAMA4, LAMB1, LAMC1, LAMC3, LAMTOR2, LARP6, LATS2, LAYN, LCAT, LCN2, LCTL, LDB2, LDB3, LDHAL6B, LDLRAD2, LEKR1, LEP, LEPR, LGALS2, LGI2, LGI4, LHFPL6, LHX6, LIF, LIFR, LILRB5, LIMA1, LIMS2, LIMS3, LIMS4, LIN9, LIPE, LIX1L, LLGL2, LMCD1, LMNB1, LMNTD2, LMO2, LMOD1, LMTK3, LNX2, LOC102723996, LOC102724971, LOC105374298, LOC105375434, LOC112268458, LOC400499, LOC728392, LONRF3, LOX, LOXHD1, LPAR1, LPL, LRATD2, LRCH2, LRFN5, LRP1, LRP1B, LRP2, LRP4, LRRC2, LRRC20, LRRC3, LRRC32, LRRC37A3, LRRC4, LRRC45, LRRC59, LRRC8E, LRRCC1, LRRIQ1, LRRN4CL, LSM1, LSP1, LTBP3, LTBP4, LTO1, LURAP1, LYL1, LYNX1, LYPD6, LYVE1, LYZ, LZTS1, MAB21L1, MACIR, MAD2L1, MAF, MAFB, MAFF, MAGI2, MAL2, MAMDC2, MAML2, MAMSTR, MAN1C1, MAOA, MAP1A, MAP1B, MAP3K14, MAP4K4, MAP7, MAP7D3, MAPK11, MAPK12, MAPK15, MAPK7, MAPK8IP1, MATCAP2, MATN2, MBOAT1, MCAM, MCM10, MCM2, MCM3, MCM4, MCM7, MCRIP2, MCTP1, MDGA1, ME3, MECOM, MED30, MEDAG, MEF2C, MEIS1, MEIS2, MELK, MEOX1, MEOX2, MET, METRNL, METTL13, METTL24, METTL2A, MEX3A, MFAP3L, MFAP4, MFGE8, MFRP, MFSD2A, MGAT3, MGLL, MGP, MGST1, MICB, MICU3, MINDY4B, MISP, MKI67, MKS1, MLXIP, MMP1, MMP12, MMP13, MMP16, MMP19, MMP2, MMP23B, MMP28, MMRN1, MMRN2, MN1, MOCS1, MPC2, MPRIP, MRC1, MRC2, MRGPRF, MRO, MROH9, MRPL12, MRPL13, MRPL14, MRPL21, MRPL37, MRPL38, MRPL46, MRPL58, MRPL9, MRPS7, MS4A4A, MS4A4E, MSC, MSL3B, MSRB3, MST1R, MT-ND5, MT-ND6, MTBP, MTCL3, MTMR4, MTX1, MUC19, MUC6, MUCL1, MUSK, MUSTN1, MXRA5, MXRA7, MYADM, MYBL2, MYCBPAP, MYCT1, MYH1, MYH11, MYH13, MYH2, MYH3, MYH4, MYH8, MYL9, MYLK, MYO15B, MYO5B, MYO7B, MYOM1, MYOM3, MYZAP, MZB1, MZT1, NAALAD2, NABP1, NACAD, NACC2, NAP1L3, NAP1L5, NAV3, NAXE, NCALD, NCAPD2, NCAPG, NCAPG2, NCAPH, NCKAP5L, NCOR2, NDC1, NDC80, NDN, NDNF, NDUFAF6, NDUFB9, NDUFV2, NECAB1, NECTIN3, NEGR1, NEIL3, NEK2, NELL2, NET1, NEURL1B, NFAM1, NFASC, NFATC1, NFATC2, NFIX, NGFR, NHSL2, NID1, NID2, NIPSNAP1, NIPSNAP3B, NKD2, NKX3-1, NLGN1, NLGN2, NLGN3, NLGN4X, NLRP1, NME1, NME1-NME2, NME2, NME8, NMNAT2, NMRAL1, NNMT, NOD2, NOL11, NOS3, NOTCH1, NOTCH2NLR, NOTCH3, NOTCH4, NOVA1, NOVA2, NPR1, NR1D1, NR2F1, NR3C2, NR4A1, NR4A3, NRIP3, NRN1, NRP1, NRP2, NRROS, NRXN2, NRXN3, NSD3, NSG1, NT5E, NTRK2, NTRK3, NUAK1, NUCB2, NUDCD1, NUDT5, NUF2, NUP155, NUP210, NUSAP1, NXN, NXPE2, NXT2, OAF, OBSCN, OGN, OIP5, OLFML1, OLFML2A, OLFML2B, OPN3, ORC1, ORC6, OSR1, OVOL2, OXLD1, OXTR, P4HA3, PACRG, PADI2, PAFAH1B3, PAICS, PALM, PALMD, PAM, PAMR1, PAPLN, PAQR4, PAQR5, PARM1, PARPBP, PARVA, PBK, PCDH12, PCDH18, PCDH7, PCDH9, PCDHB11, PCDHGA12, PCDHGA3, PCDHGA5, PCDHGA6, PCDHGA7, PCDHGB2, PCDHGB3, PCDHGB7, PCDHGC3, PCDHGC4, PCDHGC5, PCK2, PCLAF, PCNA, PCOLCE, PCOLCE2, PCSK1, PCSK5, PCSK7, PDCD4, PDE1A, PDE1B, PDE1C, PDE2A, PDE7A, PDE7B, PDE8B, PDE9A, PDGFA, PDGFD, PDGFRB, PDGFRL, PDIA4, PDLIM1, PDLIM2, PDLIM3, PDLIM4, PDLIM7, PDPN, PDZD4, PDZK1IP1, PDZRN4, PEAK1, PEAR1, PECAM1, PELI2, PER1, PER2, PEX5L, PFKFB1, PGAM5, PGAP4, PGF, PGM5, PHB1, PHB2, PHEX, PHKG2, PHLDA1, PHLDA3, PHLDB1, PHYHIPL, PI15, PI16, PID1, PIERCE1, PIF1, PIK3C2G, PIM1, PIM2, PIMREG, PIP, PIR, PITPNM2, PITPNM3, PITX1, PKD1, PKD1L2, PKD1L3, PKD2, PKDCC, PKHD1L1, PKMYT1, PLA2G4C, PLAC9, PLAG1, PLAGL1, PLAT, PLCE1, PLCH1, PLCXD3, PLEK2, PLEKHA4, PLEKHF2, PLEKHG1, PLEKHG2, PLEKHH2, PLIN1, PLIN4, PLK1, PLK3, PLK4, PLN, PLPP1, PLPP2, PLPP3, PLPP5, PLPPR4, PLSCR4, PLTP, PLVAP, PLXDC1, PLXNA2, PLXNA4, PMCH, PMEL, PMFBP1, PNMA2, POC1A, PODN, POLE, POLE2, POLQ, POLR2K, POLR3K, POPDC1, POU2AF3, POU6F1, PPA1, PPARG, PPAT, PPFIA2, PPIL6, PPM1F, PPP1R15A, PPP1R3C, PPP2R2B, PPP4C, PPP4R4, PRAM1, PRC1, PRCD, PRDM5, PRDM6, PRDM8, PRELP, PREP, PREX2, PRICKLE2, PRIMA1, PRKACB, PRKCA, PRKD1, PRKG1, PRKG2, PRKN, PRLR, PRND, PROCR, PROS1, PROSER2, PROX1, PRR11, PRR5, PRRG1, PRRG3, PRRT1B, PRRX1, PRRX2, PRSS23, PRUNE2, PRX, PSD, PSMA4, PSMA7, PSMB8, PSMB9, PSME2, PSMG3, PSRC1, PTCH1, PTCH2, PTCHD4, PTGDS, PTGFR, PTGIS, PTGS2, PTH1R, PTN, PTP4A1, PTPN20, PTPRB, PTPRG, PTPRM, PTPRZ1, PTRH2, PTTG1, PXDC1, PXDNL, PXMP2, PXN, PYCR1, PYCR3, PYGM, PYGO1, RAB11FIP1, RAB25, RAB26, RAB39A, RAB3C, RAB3IL1, RAB6B, RAC3, RACGAP1, RAD21, RAD51, RAD51AP1, RAD51C, RAD54B, RAD54L, RAG1, RALGPS2, RAMAC, RAMP2, RANBP17, RAP2C, RAPGEF3, RARB, RARRES1, RARRES2, RASA3, RASA4, RASA4B, RASGRP4, RASIP1, RASL12, RASSF9, RBMS2, RBMS3, RBP2, RBP7, RBPMS, RCAN1, RCAN2, RCCD1, RCN2, RCN3, RDH5, RECK, RECQL4, REEP6, RELN, REM2, RET, REXO5, RFC3, RFC4, RFLNB, RFTN2, RFX2, RFX8, RGCC, RGL1, RGMA, RGN, RGS5, RHD, RHOH, RHOJ, RHPN1, RIBC2, RIC3, RIN1, RIN3, RIPOR1, RIPOR3, RMDN2, RMI2, RMND1, RNASE1, RNASEH2A, RND1, RNF122, RNF144A, RNF150, RNF17, RNFT1, ROBO1, ROBO3, ROBO4, ROGDI, ROR1, ROR2, RORC, RP1, RPL39L, RPN2, RPS29, RPS6KA2, RPS6KB1, RPUSD1, RRAGD, RRM2, RSPO3, RTKN2, RTL1, RTN4IP1, RUMY2, RUNDC3B, RUNX1T1, RUSC2, RYR1, RYR3, S100A14, S100A4, S100A8, S1PR1, SACK1D, SACK1H, SAMD10, SAMD4A, SAMD5, SAP25, SAPCD2, SATB2, SAXO4, SBK1, SCAMP5, SCARA5, SCARF1, SCARF2, SCD, SCG2, SCG5, SCGB1D2, SCGB2A2, SCHIP1, SCN11A, SCN1B, SCN4A, SCN4B, SCN9A, SCX, SDF2L1, SDK1, SECTM1, SELE, SELENBP1, SELENOH, SELENOP, SELP, SEMA3A, SEMA3D, SEMA3G, SEMA5A, SEMA5B, SEMA6A, SEMA6B, SEMA6D, SEPHS1, SEPHS2, SERHL2, SERINC2, SERPINE1, SERPINF1, SERPINF2, SERPING1, SESN3, SFRP2, SFRP4, SGCD, SGCE, SGK3, SGO2, SGSM1, SH2B3, SH2D3C, SH2D4A, SH3BGRL, SH3BGRL2, SH3BP5, SH3D19, SH3PXD2A, SH3PXD2B, SH3RF3, SH3TC1, SHANK2, SHANK3, SHCBP1, SHE, SHF, SHISAL1, SHOC1, SHOX2, SHROOM4, SIAH2, SIGLEC1, SIGLEC15, SIGLEC16, SIK2, SIPA1L2, SIRPA, SKA1, SKA2, SKA3, SKI, SKP2, SLAMF7, SLC12A2, SLC12A4, SLC16A7, SLC19A3, SLC1A7, SLC25A10, SLC25A19, SLC25A25, SLC25A27, SLC25A34, SLC25A5, SLC27A2, SLC2A1, SLC2A12, SLC2A3, SLC35A2, SLC35B1, SLC35G2, SLC39A11, SLC39A14, SLC39A4, SLC4A4, SLC50A1, SLC52A2, SLC5A4, SLC5A9, SLC6A1, SLC7A5, SLC9A9, SLCO1C1, SLCO2A1, SLCO3A1, SLCO4A1, SLIT1, SLIT2, SLIT3, SLPI, SMAD3, SMARCD2, SMC4, SMG8, SMIM10, SMIM10L2A, SMIM22, SMOC2, SMPD2, SMPDL3B, SMS, SMTN, SNAI2, SNCA, SNCG, SNED1, SNRNP25, SNRPB, SNRPC, SNRPE, SNTB1, SNTG2, SOBP, SOCS3, SOD3, SORBS1, SORBS3, SORCS2, SOX7, SPAG1, SPAG5, SPARC, SPARCL1, SPATA17, SPATA31G1, SPC24, SPDEF, SPDL1, SPDYE16, SPDYE18, SPEG, SPHK1, SPNS2, SPOCD1, SPON1, SPON2, SPRY1, SPRY2, SPRY4, SPTBN1, SPTSSA, SPTSSB, SQLE, SRD5A1, SRPK1, SRPX, SRRM3, SSC5D, SSPN, SSTR2, SSUH2, ST3GAL2, ST6GALNAC3, ST6GALNAC6, STAB1, STAB2, STAC2, STARD10, STARD8, STARD9, STAT1, STEAP4, STIL, STK26, STMN1, STMND1, STON1, STON1-GTF2A1L, STON2, STRA6, STXBP1, STYXL1, SUCNR1, SULF1, SULT1C2, SUV39H2, SVEP1, SVIL, SYBU, SYN1, SYN2, SYNE1, SYNE3, SYNGR2, SYNM, SYNPO, SYNPO2, SYT13, TACO1, TACR1, TAF1A, TAGLN, TAL1, TAMALIN, TAP1, TATDN1, TBC1D31, TBKBP1, TBX15, TBX18, TBX2, TBX5, TCEAL7, TCF4, TCF7L1, TCF7L2, TCN1, TDRD10, TDRD5, TDRD6, TDRP, TEDC2, TEF, TEK, TENM4, TESMIN, TFCP2L1, TFDP1, TFPI, TFRC, TGFA, TGFB1, TGFB1I1, TGFBR2, TGFBR3, THBD, THBS2, THBS4, THEM5, THRA, THSD1, THSD7A, THSD7B, THY1, TICRR, TIE1, TIMP2, TIMP3, TINAGL1, TIPE3, TJP3, TK1, TK2, TLCD2, TLE4, TLE6, TLL1, TMC3, TMEM119, TMEM123, TMEM164, TMEM200B, TMEM220, TMEM232, TMEM255A, TMEM255B, TMEM273, TMEM37, TMEM47, TMEM63C, TMEM79, TMEM97, TMPO, TMTC1, TNC, TNFRSF10D, TNFRSF1B, TNFSF14, TNNT1, TNNT3, TNS1, TNS2, TNXB, TOB1, TOM1L1, TONSL, TOP2A, TOPBP1, TP53INP1, TPD52, TPM2, TPO, TPSG1, TPST1, TPX2, TRABD2B, TRAIP, TRAP1, TREH, TRIB3, TRIM2, TRIM3, TRIM37, TRIM59, TRIM69, TRIM9, TRIP13, TRIQK, TRO, TROAP, TRPA1, TRPC1, TRPC6, TRPM2, TRPM6, TSEN15, TSHZ2, TSHZ3, TSPAN11, TSPAN13, TSPAN18, TSPAN7, TSPYL2, TSTD1, TTC28, TTC39A, TTC9, TTK, TTLL7, TUB, TUBA3D, TUBA4A, TUBD1, TUFT1, TWIST1, TWIST2, TXNDC11, TXNIP, TYMS, TYW2, UACA, UBD, UBE2C, UBE2L6, UBE2S, UBE2T, UBQLN4, UHRF1, UNC119, UNC13D, UNC5C, USHBP1, USP18, USP43, VDAC3, VGLL3, VIM, VIT, VNN1, VSIG10, VSIG4, VSIR, VSTM4, VWA5A, VWF, WARS1, WASF3, WDHD1, WDR62, WDR76, WDR86, WDR93, WNK3, WNT5B, WTIP, WWP1, XG, XK, XRCC2, YWHAZ, ZBTB47, ZCCHC24, ZDBF2, ZEB1, ZEB2, ZFHX4, ZFP36, ZFP36L1, ZFPM2, ZFTA, ZFYVE28, ZMAT3, ZNF138, ZNF165, ZNF239, ZNF366, ZNF367, ZNF385C, ZNF385D, ZNF396, ZNF423, ZNF469, ZNF471, ZNF483, ZNF503, ZNF518B, ZNF572, ZNF660, ZNF662, ZNF677, ZNF689, ZNF695, ZNF724, ZNF92, ZSCAN1, ZSCAN16, ZSCAN18, ZWILCH, ZWINT, ZYG11A, ZYX
Column: Table_3.xlsx-DEG-Symbol

Genes (1494): A4GALT, AADACL2, AASS, ABCA10, ABCA4, ABCA6, ABCA8, ABCB1, ABCB5, ABCC9, ABCG2, ABI3BP, ABL1, ABO, ACACB, ACKR1, ACKR2, ACKR3, ACKR4, ACTA2, ACTG2, ACVR1C, ACVRL1, ADAM12, ADAM23, ADAM33, ADAMTS1, ADAMTS10, ADAMTS14, ADAMTS18, ADAMTS2, ADAMTS4, ADAMTS5, ADAMTS9, ADAMTSL1, ADAMTSL4, ADCY4, ADCYAP1R1, ADGRA2, ADGRB1, ADGRD1, ADGRF5, ADGRL3, ADGRL4, ADH1B, ADIPOQ, ADM, ADRA2A, ADRB2, AEBP1, AFAP1L1, AFAP1L2, AFF2, AGPAT4, AHDC1, AHNAK, AK5, AKAP12, AKAP6, AKR1C3, AKT3, ALDH1A1, ALDH1A2, ALDH1A3, ALPL, ALS2CL, AMELX, AMIGO2, AMOTL1, AMY2B, ANGPT1, ANGPT2, ANGPTL2, ANGPTL4, ANK2, ANKDD1A, ANKFN1, ANKRD24, ANKRD29, ANKS6, ANO2, ANO5, ANTXR2, ANXA1, AOC3, AOX1, AP3B2, APBA1, APCDD1, APLNR, APOD, APOLD1, AQP1, AQP7, ARAP3, ARHGAP10, ARHGAP20, ARHGAP23, ARHGAP24, ARHGAP28, ARHGAP31, ARHGAP42, ARHGAP6, ARHGEF10, ARHGEF15, ARHGEF17, ARHGEF25, ARHGEF40, ARID5A, ARL10, ARMCX4, ARMH4, ARRB1, ARRDC4, ASPA, ATF3, ATG9B, ATOH8, ATP10D, ATP1A2, ATP2B4, AVPR1A, B3GNT8, BACE1, BASP1, BATF3, BCL6B, BDKRB2, BEND6, BGN, BHLHE22, BHMT2, BICC1, BICD1, BICRA, BIN1, BMP1, BMPER, BNC2, BOC, BST1, BTBD19, BTD, BTNL9, C11orf91, C11orf96, C13orf46, C14orf132, C19orf18, C1QTNF1, C1QTNF5, C1QTNF7, C1R, C20orf203, C22orf23, C3orf80, C6, C7, CA11, CACHD1, CACNA1C, CACNA1G, CACNA2D1, CACNA2D3, CACNB1, CACNB4, CADPS, CALB2, CALCRL, CALD1, CALHM2, CAPN11, CAPN5, CAPN6, CARD6, CASTOR2, CAV1, CAV2, CAVIN1, CAVIN2, CAVIN3, CBX6, CBX7, CCDC102B, CCDC152, CCDC158, CCDC3, CCDC8, CCDC80, CCDC85A, CCDC89, CCL14, CCL3, CCM2L, CCN1, CCN2, CCN3, CCN5, CCND2, CD1C, CD200, CD209, CD248, CD300LB, CD302, CD34, CD59, CD93, CD99, CDC14B, CDC42EP2, CDC42EP3, CDC42EP5, CDH13, CDH23, CDH5, CDH6, CDKN1A, CDKN1C, CDO1, CDON, CEBPD, CELF2, CELF6, CEMIP2, CEP112, CEP126, CEP295NL, CERCAM, CFD, CFH, CFI, CFP, CGNL1, CH25H, CHD9NB, CHL1, CHRDL1, CHST3, CHST7, CHSY3, CIDEC, CILP, CILP2, CLCF1, CLDN11, CLDN5, CLEC11A, CLEC14A, CLEC1A, CLEC3B, CLEC4F, CLIC2, CLIC5, CLIP2, CLIP3, CLIP4, CLMP, CLTCL1, CLU, CMYA5, CNIH3, CNKSR3, CNN1, CNR1, CNRIP1, CNTN3, CNTN4, CNTNAP1, CNTNAP3B, CNTNAP3C, COL14A1, COL15A1, COL16A1, COL17A1, COL18A1, COL1A1, COL1A2, COL21A1, COL25A1, COL3A1, COL4A1, COL4A2, COL5A1, COL5A3, COL6A1, COL6A2, COL6A3, COL6A6, COLEC12, COPZ2, CORO2B, COX4I2, COX7A1, COXFA4L2, CPB1, CPEB1, CPED1, CPNE8, CPXM1, CPXM2, CPZ, CRB2, CREB5, CRHR2, CRIM1, CRISPLD1, CRISPLD2, CRMP1, CRTAP, CRY2, CRYAB, CRYBG3, CSF2RA, CSRNP1, CSRNP3, CSRP1, CTSG, CTSK, CUBN, CX3CL1, CX3CR1, CXCL12, CXCL2, CYBRD1, CYGB, CYP1B1, CYP21A2, CYP2A6, CYP2A7, CYP2U1, CYP7B1, CYYR1, DAAM2, DAB2, DAB2IP, DACT3, DCHS1, DCLK1, DCLK2, DCN, DCUN1D3, DDI1, DDIT4L, DDR2, DENND2A, DENND2B, DEPP1, DGAT2, DGKG, DGKI, DHRS3, DIPK2B, DKK3, DLC1, DLG2, DLG4, DLL1, DLL4, DMD, DMGDH, DMTN, DNM1, DNMBP, DOC2B, DOCK6, DPP4, DPT, DPY19L2, DPYSL2, DPYSL3, DPYSL4, DRC11, DSEL, DSG3, DST, DTX1, DTX4, DUSP1, DUSP6, DYNC1I1, DYNC2H1, DYNLT4, DYSF, DZIP1, EBF1, EBF2, EBF3, ECM1, ECM2, ECSCR, EDA, EDA2R, EDIL3, EDNRB, EEPD1, EFCAB13, EFEMP1, EFEMP2, EFNB2, EGFL7, EGFLAM, EGFR, EGR1, EGR2, EGR3, EHD2, EHD3, ELAPOR2, ELFN1, ELK3, ELN, ELOVL4, EMCN, EMILIN1, EMILIN2, EML1, EMP1, ENDOD1, ENG, ENPEP, ENPP2, ENTPD8, ENTREP1, EOGT, EPAS1, EPB41L2, EPDR1, EPHA2, EPHB1, EPS8, ERG, ESAM, ETS2, EVA1C, EVC, EVC2, EXOC3L2, EYA4, F10, F13A1, F2RL2, F3, F8, FABP4, FABP5, FADS3, FAM107A, FAM124B, FAM131B, FAM13A, FAM13C, FAM149A, FAM171B, FAM180A, FAM43A, FAM89A, FAT3, FAT4, FBLN1, FBLN2, FBLN5, FBLN7, FBN1, FBXL7, FBXO17, FBXO32, FCER1A, FCGRT, FERMT2, FEZ1, FGD5, FGF1, FGF10, FGF14, FGF2, FGF7, FHL1, FHL2, FHL3, FHL5, FHOD3, FIBIN, FILIP1, FILIP1L, FJX1, FLG, FLNA, FLNC, FLRT2, FLT1, FLT4, FMO1, FMO2, FMO3, FNDC4, FNDC5, FOLR2, FOS, FOSB, FOSL2, FOXO1, FOXP2, FOXS1, FREM1, FRMD6, FRY, FRZB, FSTL1, FUT1, FXYD1, FXYD6, FYB2, FZD2, FZD4, G0S2, GADD45B, GALNT12, GALNT15, GALNT16, GALNT17, GARRE1, GAS1, GAS6, GAS7, GBGT1, GEM, GFPT2, GGT5, GGTA1, GHR, GIMAP1, GIMAP8, GIPC2, GIPC3, GIPR, GJA4, GJC1, GK3, GLDN, GLI1, GLI2, GLIS1, GLT8D2, GNA14, GNAI1, GNB5, GNG11, GNG12, GNG2, GOLGA8J, GOLGA8M, GOLGA8T, GP6, GPAT3, GPC6, GPD1, GPER1, GPIHBP1, GPNMB, GPR146, GPR162, GPR17, GPR176, GPR4, GPR85, GPRASP1, GPRASP2, GPRC5B, GPSM1, GPX3, GRAPL, GRIA3, GRID1, GRIN2A, GRIN2C, GRK4, GRK5, GSDME, GSN, GSTM5, GSTT2, GUCA1B, GUCY1A1, GUCY1A2, GUCY1B1, GULP1, GXYLT2, GYG2, GYPC, HABP4, HAS2, HAS3, HBA1, HBA2, HBB, HBEGF, HDAC9, HEG1, HEY1, HEYL, HGF, HHIPL1, HIC1, HIGD1B, HLF, HLX, HMCN1, HMCN2, HMGN5, HMOX1, HOXA3, HOXA5, HOXB6, HOXD3, HOXD4, HOXD9, HRH1, HRH2, HRNR, HS3ST2, HSD17B11, HSD17B14, HSD17B3, HSPA12B, HSPB1, HSPB2, HSPG2, HTR1F, HTR7, HTRA1, HYAL1, HYCC1, ICA1L, IER2, IFFO1, IFFO2, IGDCC4, IGF1, IGF2, IGFBP4, IGFBP6, IGFBP7, IGFN1, IGSF10, IHO1, IL11RA, IL17RD, IL1R1, IL1R2, IL33, IL3RA, IL6, INAFM1, INHBB, INKA2, INMT, INPP1, INS-IGF2, INSYN1, IQCN, IQSEC3, IRAG1, IRAK3, ISM1, ITGA1, ITGA10, ITGA5, ITGA7, ITGA8, ITGA9, ITGB3, ITIH5, ITM2A, ITPKB, ITPRIP, JAG1, JAKMIP3, JAM2, JAM3, JCAD, JDP2, JPH2, JUN, JUNB, KANK2, KANK3, KBTBD11, KCNB1, KCNC4, KCND3, KCNE4, KCNIP2, KCNIP3, KCNJ15, KCNJ2, KCNJ5, KCNJ6, KCNJ8, KCNK12, KCNK2, KCNMB1, KCNMB4, KCNN3, KCNT2, KCTD10, KCTD12, KDR, KIAA0408, KIAA0930, KIAA1549L, KIAA1614, KIF5C, KIFC3, KIRREL1, KIT, KL, KLB, KLF11, KLF15, KLF2, KLF4, KLF6, KLF9, KLHL13, KLHL29, KLHL3, KREMEN1, KRT14, KRT15, KSR1, L1TD1, LAMA1, LAMA2, LAMA4, LAMB1, LAMC1, LARP6, LATS2, LAYN, LDB2, LDB3, LDHAL6B, LDLRAD2, LEP, LEPR, LGI2, LGI4, LHFPL6, LHX6, LIF, LIFR, LILRB5, LIMA1, LIMS2, LIMS3, LIMS4, LIPE, LIX1L, LMCD1, LMNA, LMO2, LMOD1, LOC728392, LONRF3, LOX, LOXHD1, LOXL2, LPAR1, LPL, LRCH2, LRFN3, LRFN5, LRMDA, LRP1, LRRC2, LRRC32, LRRC4C, LRRN4CL, LSAMP, LTBP2, LTBP3, LTBP4, LURAP1, LYL1, LYNX1, LYVE1, LZTS1, MAB21L1, MAF, MAFB, MAFF, MAGI2, MALRD1, MAMDC2, MAML2, MAMSTR, MAN1C1, MAOA, MAP1A, MAP1B, MAP2, MAP4K4, MAP7D3, MAP9, MAPK11, MAPK12, MAPK7, MAPK8IP1, MARVELD1, MATN2, MCAM, MCC, MCTP1, MDGA1, ME3, MECOM, MEDAG, MEF2C, MEIS1, MEIS2, MEIS3, MEOX1, MEOX2, MET, METRNL, METTL24, MFAP3L, MFAP4, MFGE8, MFRP, MGAM2, MGLL, MGP, MICAL2, MICU3, MITF, MLXIP, MME, MMP13, MMP16, MMP19, MMP2, MMP28, MMRN1, MMRN2, MN1, MOCS1, MPP2, MPRIP, MRC1, MRC2, MRGPRF, MS4A4A, MS4A4E, MSC, MSRB3, MSX1, MTCL3, MTURN, MUC19, MUC20, MUCL1, MUSK, MUSTN1, MXRA5, MXRA7, MXRA8, MYADM, MYCT1, MYH1, MYH11, MYH13, MYH2, MYH3, MYH4, MYH8, MYL9, MYLK, MYO15B, MYO1E, MYO1H, MYO7B, MYOM1, MYOM3, MYZAP, NAALAD2, NACC2, NAP1L3, NAP1L5, NAV1, NAV3, NCALD, NCKAP5L, NCOR2, NDN, NECAB1, NECTIN3, NEGR1, NEK10, NEURL1B, NFASC, NFATC1, NFATC2, NFIX, NFKBIZ, NGFR, NHSL2, NID1, NID2, NIPSNAP3B, NLGN1, NLGN2, NLGN3, NLGN4X, NLRP1, NMNAT2, NNMT, NOS3, NOTCH1, NOTCH3, NOTCH4, NOVA1, NOVA2, NPR1, NPY5R, NR2F1, NR2F2, NR3C2, NR4A1, NR4A3, NRIP3, NRN1, NRP1, NRP2, NRXN2, NRXN3, NSG1, NT5E, NTRK2, NUAK1, NUDT6, NXN, NXPE2, NXPH3, OAF, OBSCN, OGN, OLFM1, OLFML1, OLFML2A, OLFML2B, OSMR, OSR2, OTUD7A, OXTR, P4HA3, PABPC4L, PACRG, PAK3, PALD1, PALLD, PALM, PALMD, PAM, PAMR1, PAPLN, PARD6B, PARM1, PARVA, PCDH12, PCDH18, PCDH19, PCDH7, PCDH9, PCDHGA12, PCDHGA6, PCDHGA7, PCDHGB2, PCDHGB7, PCDHGC3, PCDHGC4, PCDHGC5, PCOLCE, PCOLCE2, PCSK1, PCSK5, PCSK7, PDE10A, PDE1A, PDE1B, PDE1C, PDE2A, PDE3A, PDE7B, PDE8B, PDE9A, PDGFA, PDGFD, PDGFRB, PDGFRL, PDK4, PDLIM1, PDLIM2, PDLIM3, PDLIM4, PDLIM7, PDPN, PDZD4, PDZRN4, PEAK1, PEAR1, PECAM1, PELI2, PER1, PER2, PEX5L, PGAP4, PGF, PGM5, PGPEP1, PHLDA1, PHLDA3, PHLDB1, PHLDB2, PHOSPHO1, PHYHIPL, PI15, PI16, PID1, PIEZO2, PIK3C2G, PIM1, PINLYP, PIP, PIP5KL1, PIWIL2, PKD1L2, PKD2, PKHD1L1, PLA2G4C, PLAC9, PLAGL1, PLAT, PLB1, PLCD3, PLCE1, PLCXD3, PLD1, PLEKHA4, PLEKHG1, PLEKHG2, PLEKHH2, PLET1, PLIN1, PLIN4, PLK3, PLN, PLPP1, PLPP3, PLPP7, PLPPR4, PLSCR4, PLVAP, PLXDC1, PLXDC2, PLXNA2, PLXNA4, PMEL, PNMA2, PODN, POPDC1, POU6F1, PPARG, PPFIA2, PPM1F, PPP1R12B, PPP1R15A, PPP1R3C, PRAM1, PRCD, PRDM5, PRDM6, PRDM8, PRELP, PREX2, PRICKLE2, PRIMA1, PRKACB, PRKD1, PRKG1, PRKG2, PRKN, PRND, PROCR, PROS1, PROX1, PRRG1, PRRT1B, PRRX1, PRRX2, PRSS23, PRSS48, PRUNE2, PRX, PRXL2C, PSD, PTCH2, PTCHD4, PTGFR, PTGIS, PTGS2, PTH1R, PTN, PTPN21, PTPRB, PTPRD, PTPRG, PTPRH, PTPRM, PTPRZ1, PXDC1, PXN, PYGM, PYGO1, RAB3C, RAB3IL1, RADIL, RAG1, RAMP2, RAMP3, RAPGEF3, RARB, RARRES2, RASA3, RASA4, RASA4B, RASGRP4, RASIP1, RASL12, RASSF8, RBM44, RBMS2, RBMS3, RBP7, RBPMS, RCAN1, RCAN2, RCN3, RDH5, RECK, REEP2, RELN, RFLNB, RFTN2, RFX2, RFX8, RGCC, RGL1, RGMA, RGN, RGS5, RHOBTB3, RHOJ, RIC3, RIN1, RIPOR1, RIPOR3, RMDN2, RNASE1, RND3, RNF122, RNF144A, RNF150, RNF157, RNF180, ROBO1, ROBO3, ROBO4, ROR1, ROR2, RPS29, RPS6KA2, RRAGD, RSPO3, RTL1, RTN1, RUNDC3B, RUNX1T1, RUSC2, RXRA, RYR1, RYR3, S100A4, S1PR1, SAA1, SAMD4A, SAMD5, SATB2, SAXO4, SCAMP5, SCARA3, SCARA5, SCARF1, SCARF2, SCG2, SCG5, SCN11A, SCN1B, SCN4A, SCN4B, SCN7A, SCN9A, SDK1, SELE, SELENOP, SELP, SEMA3A, SEMA3G, SEMA5A, SEMA5B, SEMA6A, SEMA6B, SEMA6D, SEPTIN11, SERPINE1, SERPINF1, SERPING1, SESN3, SFRP2, SFRP4, SGCD, SGCE, SGMS2, SGSM1, SH2B3, SH2D3C, SH3BGRL, SH3BGRL2, SH3BP5, SH3D19, SH3PXD2A, SH3PXD2B, SH3RF3, SH3TC1, SHANK3, SHC3, SHE, SHF, SHISA4, SHISAL1, SHOX2, SHROOM4, SIK2, SIPA1L2, SIRPA, SKI, SLC12A4, SLC16A4, SLC16A7, SLC19A3, SLC1A7, SLC25A25, SLC25A27, SLC25A34, SLC26A5, SLC2A3, SLC35G2, SLC37A2, SLC39A14, SLC39A8, SLC43A1, SLC4A4, SLC5A4, SLC5A9, SLC6A1, SLC9A9, SLCO1C1, SLCO2A1, SLCO3A1, SLCO4A1, SLIT2, SLIT3, SMAD3, SMIM10, SMIM10L2A, SMIM3, SMOC2, SMTN, SNAI2, SNAP25, SNCA, SNED1, SNTG2, SOBP, SOCS3, SOD3, SORBS1, SORBS3, SORCS2, SOX7, SPARC, SPARCL1, SPATA18, SPATA9, SPDYE16, SPEG, SPHK1, SPNS2, SPON1, SPON2, SPRY1, SPRY2, SPRY4, SPTBN1, SRL, SRPX, SRRM3, SSC5D, SSPN, ST3GAL2, ST6GALNAC3, ST6GALNAC6, STAB1, STAB2, STAC2, STARD8, STARD9, STEAP4, STMN3, STOM, STON1, STON1-GTF2A1L, STON2, STUM, STXBP1, SUCNR1, SVEP1, SVIL, SYN2, SYNE1, SYNE3, SYNM, SYNPO, SYNPO2, SYT1, SYT9, TACC1, TAGLN, TAL1, TAMALIN, TBKBP1, TBX15, TBX18, TBX2, TBX5, TCEAL7, TCF4, TCF7L1, TCF7L2, TDRD10, TDRD6, TDRD9, TDRP, TEF, TEK, TENM3, TENM4, TFPI, TGFB1, TGFB1I1, TGFBR2, TGFBR3, THBD, THBS2, THBS4, THRA, THSD1, THSD7A, THSD7B, THY1, TIE1, TIGIT, TIMP2, TIMP3, TINAGL1, TK2, TLCD2, TLE4, TLL1, TMC3, TMEM119, TMEM198, TMEM200A, TMEM200B, TMEM204, TMEM220, TMEM232, TMEM255A, TMEM255B, TMEM273, TMEM37, TMEM47, TMTC1, TNC, TNFAIP6, TNFRSF10C, TNFRSF10D, TNFRSF1B, TNFSF12, TNFSF14, TNNT3, TNS1, TNS2, TNXB, TPM2, TPM4, TPSG1, TPST1, TRABD2B, TREH, TRIM2, TRMT9B, TRPC1, TRPC6, TRPM6, TSHZ2, TSHZ3, TSPAN11, TSPAN18, TSPAN2, TSPAN5, TSPAN7, TSPYL2, TTC23, TTC28, TTLL7, TTYH2, TUB, TUBB6, TWIST1, TWIST2, TXNIP, UACA, USHBP1, USP53, VASH1, VCL, VEGFB, VGLL3, VIM, VIT, VNN1, VSIG4, VSIR, VSTM4, VWA5A, VWCE, VWF, WNT5B, WTIP, XG, YPEL4, ZBTB20, ZBTB47, ZCCHC24, ZDBF2, ZEB1, ZEB2, ZFHX4, ZFP36, ZFP36L1, ZFPM2, ZFYVE28, ZMAT3, ZNF154, ZNF208, ZNF214, ZNF365, ZNF366, ZNF385D, ZNF423, ZNF469, ZNF471, ZNF483, ZNF503, ZNF540, ZNF660, ZNF662, ZNF676, ZNF677, ZSCAN1, ZSCAN18, ZYX
Column: Table_4.xlsx-up-reg-Symbol

Paper: PMC12179083 (part 2 of 4)
